Source: Rummagene, which extracts columns of genes from supplementary tables. Genes are given as human symbols even where the study used another organism, and not in the table's order.

Genes (5): BGLAP, COL1A1, GAPDH, RUNX2, SPP1
Column: marinedrugs-21-00248.nxml--Gene_Name
Caption: used were GAPDH (housekeeping gene), RUNX2, OPN, OCN and COL1A1 (Eurofins Genomics, Ebersberg, Germany) (**Table 1**)  Primers for qPCRGAPDHRUNX2OPNOCNCOL1A1

Paper: PMC10142914
